Paper: PMC4855877
Gene lists read by software from the paper's tables and supplementary files (Rummagene). Names were converted to human gene symbols, whatever the organism studied; row order is not kept.

Column: 12864_2016_2674_MOESM5_ESM.xls-Sheet1-Tabel_S4_Primers_used_for_real-time_qPCR
Genes (7): ACTB BPI HSPB1 IL1R2 IL6ST SOCS3 TLR4

Column: 12864_2016_2674_MOESM4_ESM.xls-Sheet1-Tabel_S3_Detailed_information_on_genes_involed_in_merged_IPA_pathways_at_different_time_point
Genes (45): BID BPI BRCA1 CAPN5 CAPN6 CASP1 CASP3 CASP7 CASP8 CCL4 CCNA2 CCNB2 CCNB3 CCND3 CCNE2 CDC25A CDK1 CDK6 CDKN1B CYCS FAS FOS GADD45B H2AX IL10RB IL22 JUN LY96 MAPK1 MAPK11 NFKBIA PCNA PPARG RAD51 RELA SOCS3 SOD3 STAT1 STAT3 STAT5B STT3A TLR4 TNFSF10 TNFSF8 TP53

Column: 12864_2016_2674_MOESM2_ESM.xls-a-Unnamed_1
Genes (338): AASS ABCA12 ABCA8 ACBD7 ACE ACKR3 ACOD1 ACSL1 ACSS3 ACTC1 ACTN2 ADAMTS1 ADAMTS12 ADAMTS15 ADH1C ADM ADPRHL1 AGTR1 ALDH7A1 ANGPTL4 ANKRD22 ANXA1 APOA1 AQP2 AR ARB2A ARHGAP31 ARRDC3 ASS1 ATP1B4 ATP6V0D2 BDKRB1 BHMT BPI BST1 C1QA C1QB C1S C7 CAPN5 CAPN6 CASQ2 CAVIN1 CAVIN4 CBLN1 CCL20 CCL4 CCR2 CD274 CD72 CD9 CD93 CD99 CDH13 CDH19 CDH5 CDO1 CEBPB CEP152 CFD CFL2 CH25H CHRND CHRNG CLEC3A CLN5 CNTF COL1A2 COL3A1 COL4A1 COL4A2 COL6A3 COLEC11 COLEC12 CORIN CORO6 CRHR2 CRIP2 CRISPLD2 CRYAB CSRP1 CSRP3 CYGB CYP2D6 CYP7B1 DACT1 DAG1 DAPK1 DCN DDAH1 DDT DEFB1 DES DPT DRAM1 DTX4 EDNRA EEF1A2 EFNB1 EFNB2 EGR1 EPAS1 ESPN F13A1 FABP3 FABP4 FABP7 FAM124B FAM174B FAM185A FAM20C FBLN1 FGA FGB FGF10 FGG FGL1 FHL1 FKBP5 FKTN FN1 FOS FTH1 G0S2 GADD45B GALNT6 GCH1 GGT5 GJA5 GJD3 GLDN GLUL GPM6B GPNMB GPR55 GREM2 GSN GSTA3 HDHD2 HEBP2 HIVEP3 HMOX1 HOXB4 HOXD8 HPGD HPS5 HPX HSBP1L1 HSPB1 HSPB2 HSPB8 HTATIP2 HTRA3 ID1 IGF2 IL13RA2 IL18 IL1R2 IL22 IL4I1 IL6ST IP6K3 ISLR JCHAIN JDP2 KANK4 KCNC2 KCNE3 KLHL30 L3MBTL3 LAMA2 LCN8 LGALS1 LGR5 LHFPL5 LIFR LMOD2 LOXL1 LPIN1 LRRC2 LYRM7 MAFB MAP1A MAP1LC3A MAP3K15 MARCO MBOAT2 MBP MEOX2 MGP MLKL MMP7 MOCS2 MRAS MSC MSRB3 MST1 MT3 MT4 MTSS2 MUSTN1 MYL1 MYL3 MYL9 MYOD1 MYOZ2 NANS NCALD NDRG4 NECAB1 NEXN NFIL3 NPTX1 NPTX2 NR2F2 NRBP2 NRN1 NRP1 OLFML2B OLFML3 OSR1 OSR2 P3H2 PASD1 PCDHGC3 PCSK1 PDGFRA PDGFRB PDK4 PDXK PGM5 PID1 PIM3 PIP4P2 PJA2 PLCXD1 PLP1 PLPP1 PLSCR1 PM20D2 PMP22 PNPLA2 PNPLA3 POLK POU2F1 PPARG PPL PPP2R2B PRELP PROS1 PTAFR PTGDS PTGES PTGS1 PTGS2 PTH1R PTPRG PTPRN2 QTGAL RAB20 RAMP2 RASD1 RBP7 RECK RGL1 RGN RGS11 RGS4 RGS5 RGS9 RHOB RHOC RHOJ RHOU RICTOR RTN1 SAMHD1 SDC4 SECISBP2L SELE SEMA3F SERPING1 SERPINH1 SH3GL2 SH3PXD2B SHC4 SLC16A2 SLC5A11 SLCO4C1 SLITRK3 SMAD2 SMO SMPX SNCA SOCS3 SOD3 SOX10 SSTR2 STC2 STEAP4 TAAR1 TAGLN TBX15 TCF15 TF TFPI2 TGM2 TGM4 THBD THY1 TIMP2 TINAGL1 TLE4 TMEM182 TNFAIP2 TNFAIP6 TNFRSF13C TNFRSF6B TNIP3 TNNC2 TNNI2 TNS1 TPM2 TRABD2B TRIM55 TRIM63 UBAP1 UCP3 UNC13C VNN1 VTN VWF WFDC1 WWTR1 XDH XIAP ZFAND5 ZFYVE16

Column: 12864_2016_2674_MOESM2_ESM.xls-b-Unnamed_1
Genes (256): ACTL6A AKR1D1 ALK ANLN ANXA13 APOA4 APOO ARHGAP11A ASPM AURKA BARD1 BIRC5 BORA BRCA1 BUB1 BUB1B CALB2 CAMP CAPZA1 CCL1 CCL17 CCNA2 CCNB2 CCNB3 CCND3 CCNE2 CCNF CD163L1 CDC20 CDC25A CDC45 CDC7 CDCA2 CDCA3 CDCA7 CDK1 CDKN3 CENPA CENPE CENPF CENPI CENPL CENPM CENPN CENPO CENPP CENPQ CENPT CENPW CEP55 CFH CHAF1B CHGA CHTF8 CKAP2 CLGN CLSPN CNTNAP5 CTNNBL1 CTSA CYP21A2 DCK DCTD DEPDC1 DEPDC1B DIO1 DKK3 DLGAP5 DNA2 DNASE1L3 DPYSL3 DTL DUT DYNLRB2 E2F1 E2F7 E2F8 EEF1A1 ERCC6L ESCO2 EXO1 FABP1 FABP2 FANCB FANCD2 FANCI FANCL FBXO5 FNDC1 FOXE1 FOXM1 GAS2L3 GCG GCNA GINS2 GJB2 GRTP1 GTSE1 GUCA2A H2AX H2AZ1 HAVCR1 HBE1 HELLS HMGB2 HMGB3 HMGN5 HMMR HSP90AB1 HSPA8 HSPD1 IFT25 INCENP IYD JPT1 KIF11 KIF15 KIF18A KIF18B KIF23 KIF2C KIF4A KNL1 KPNA2 KRT12 KRT15 KRT222 LAP3 LEAP2 LGALS1 LGALS2 LMNB2 LY86 LYG2 MAD2L1 MAD2L1BP MCAM MCM10 MCM2 MCM3 MCM4 MCM5 MCM6 MIS12 MIS18A MIS18BP1 MKI67 MMP13 MRPL41 MXD3 MYCN MZT1 NASP NCAPD2 NCAPD3 NCAPG NCAPH NDC1 NDC80 NDE1 NEK2 NPBWR1 NPM3 NUDT1 NUF2 NUP37 NUSAP1 ORC1 ORC6 P2RY8 PAICS PASK PBK PCLAF PCNA PERP PGK1 PHF19 PHLDA2 PIF1 PIMREG PKIG PLA2G2E PLA2G5 PLK1 PLTP PMP2 PRAP1 PRC1 PRIM2 PRR11 PSCA PSMC3IP PTCRA PTTG1 RAD51 RAD54B RAD54L RBL1 RBP2 RFC3 RFC4 RIF1 RRM1 RRM2 RTKN2 RUMY1 RUVBL1 SACK1D SGO1 SHCBP1 SI SKA2 SKA3 SLBP SLC40A1 SNRPE SNX10 SPC25 SPINK5 SQLE STT3A SYCP3 TACC3 TERF1 TFDP1 TG TICRR TIMCC TIMD4 TIMM13 TK1 TKT TMPO TOP2A TP53I11 TPX2 TRAIP TREM2 TST TTK TUBA3E TUBB4B TYMS UBAP2 UBE2C UHRF1 UNG USP1 WDHD1 WDR76 WDR77 WEE1 XCR1 XKR9 ZUP1

Column: 12864_2016_2674_MOESM2_ESM.xls-c-Unnamed_1
Genes (310): AASS ABCA9 ACAT1 ACAT2 ACOD1 ACSBG2 ACSL1 ACTA2 ADAMTS1 AGTR1 ALDH1A3 ANG ANGPTL4 ANKRD22 ANXA1 APOLD1 AQP1 ARL4A ARSB ASS1 ATP13A4 ATP6V0D2 ATP6V1G3 BACE2 BAIAP2L1 BDKRB1 BHLHE40 BHMT BPI BST1 C1QA C1QB C1QC C1S C3AR1 C7 CA2 CAMP CBLN2 CCK CCL20 CCN2 CCR2 CD1B CD1C CD24 CD274 CD40 CD55 CD72 CD93 CDH13 CDH2 CDH5 CDO1 CEBPB CES1 CFD CFH CFL2 CH25H CHN2 CIDEA CLC CLDN1 CLN6 CMBL CMPK2 CREM CSRP3 CTSB CX3CR1 CYGB CYP1B1 CYP24A1 CYP3A7 CYP8B1 CYSTM1 DDX4 DEFB1 DES DNASE2B DRAM1 DST DUSP6 EDNRA ELOVL6 ENO2 EPAS1 EPSTI1 ETS2 F10 F13A1 F5 FABP3 FABP4 FABP6 FABP7 FADS2 FAM185A FBP2 FGA FGF10 FGFBP1 FGG FKBP5 FKBP9 FN1 FOS FTH1 G0S2 GADD45B GALNT12 GALNT18 GCH1 GEM GJA1 GJA5 GJB1 GLUL GNG10 GPX7 GSTA3 GSTA4 GZMK HBE1 HEBP1 HEY1 HIF1A HMGCS1 HMOX1 HPGD HPS5 HPX HSPB1 HTRA1 HYI ID4 IDI1 IFIT5 IGF2 IGSF1 IL10RB IL13RA2 IL15 IL18 IL1R2 IL20RA IL33R IL4I1 IL6ST INSIG1 IYD JCHAIN JUN KCNE3 KCNMA1 LCN8 LECT2 LGALS1 LGALS3 LGALS4 LHFPL5 LIFR LIPG LITAF LPL LSM10 LYG2 LYZ MAFB MAP3K15 MAP3K8 MAPK11 MARCO ME1 MEOX2 MFSD2A MGP MLKL MMP2 MMP7 MRAS MS4A15 MSC MSMO1 MST1 MSTN MT3 MT4 MTAP MUSTN1 MYOD1 NCS1 NECAB1 NFKBIA NMNAT3 NOX1 NPL NPTX2 NPY NR2F2 NRBP2 NRN1 NT5DC2 NUS1 OASL OSCP1 PAX2 PDK4 PDXK PENK PERP PGRMC1 PID1 PIM3 PIP4P2 PLA2G1B PLA2G5 PLA2R1 PLAC8 PLCXD1 PLOD2 PLPP1 PLS3 PLSCR1 PNPLA3 POSTN PPDPF PPP1R9B PROK2 PTGDS PTGS2 RAB20 RASD1 RASL11A RASSF1 RBP7 RCN1 RERGL RGL1 RGS2 RHOC RIC8B RPL27A RRBP1 RTN1 SAMHD1 SCD SDC1 SDC2 SDC4 SEC11C SELE SEMA3F SERPINB10 SFTPA1 SGPP2 SH2D1B SLC1A4 SMPDL3A SNCAIP SOCS2 SOCS3 SOX7 SPATA4 SPI1 SPINK2 SPRED1 SPRY3 SREBF1 STAB1 STC2 STEAP4 STX11 TAAR1 TACSTD2 TF TFPI2 TG TGFBI TGM2 TGM4 THBD THBS1 THRSP TIFA TIMP2 TINAGL1 TLR4 TMEM220 TNFAIP2 TNFAIP6 TNFRSF13C TNFRSF6B TNFSF8 TP53TG5 TRABD2B TRIM63 TSPAN13 TTC38 UCHL1 VCAM1 VNN1 VWF WFDC1 WWP1 XDH XKRX ZDHHC1

Column: 12864_2016_2674_MOESM2_ESM.xls-d-Unnamed_1
Genes (76): AGRP ALK APOA4 APOO ARHGAP19 ASPM AXIN1 BUB1B CALB2 CCL5 CCNB3 CCNE2 CCR6 CD163L1 CDC20 CDC25A CDK6 CDKN3 CENPA CENPE CENPM CEP55 CFAP144 CHST1 CNTNAP5 CSRNP1 CTSG DCLK1 DIO1 E2F7 ENPP6 FBXO39 FBXO5 FNDC1 FOXM1 FSTL4 FUT4 GAS2L3 H2AX HMGB2 HOMER2 HSP90AA1 HSPA8 IKZF2 INCENP INTU JAM2 KIF11 KIF18B KIF20A KRT14 KRT222 LIN28B LMNB2 MIS12 MKI67 NPBWR1 NUSAP1 OGG1 PBK PGPEP1 PLTP PRC1 RBP2 RFLNA RRM2 RTKN2 SERINC4 SGO1 TK1 TOP2A TP53I11 TPX2 TUBB4B UBXN11 UHRF1

Column: 12864_2016_2674_MOESM2_ESM.xls-e-Unnamed_1
Genes (377): AACS AASDHPPT ABCB10 ABCC3 ABHD12B ACAT1 ACAT2 ACSL1 ACTA1 ACTA2 ACTC1 ACTN2 AIG1 ALDH18A1 ALG12 ANK1 ANKRD22 ANXA5 ARHGAP26 ASNS ATOH7 BAG3 BCL2A1 BHMT BLNK BRIX1 BTNL2 C1QA C1S CA12 CA2 CACNB4 CALD1 CALML3 CASP7 CASQ2 CAV3 CBS CCK CCL19 CCL4 CCT2 CCT5 CCT8 CD38 CD40LG CD6 CD72 CD83 CDH2 CEBPG CETN1 CHAC1 CHORDC1 CHST12 CKB CKMT2 CLC CLEC3B CLN6 CMPK2 COL17A1 COL4A4 COL6A2 COLEC10 COMT CRELD2 CTLA4 CTSV CWC27 CXADR CYP1B1 CYP24A1 CYP51A1 DAP DCN DCTD DDX4 DEFB1 DENND2D DHCR24 DHCR7 DHFR DLL4 DMRT2 DNAJA1 DNAJA4 DPYSL2 DRAM1 DSP DST DUSP4 DUSP6 DUSP7 DYNLL1 E2F3 EDNRA EEF1AKMT1 EIF2S2 ELOVL6 ELP1 ENG ENTPD3 EPB42 EPHA5 EPSTI1 ERAP1 EYA2 FABP6 FABP7 FADS2 FAM181B FBP2 FDFT1 FGFBP1 FHL1 FKBP4 FKBP9 FOXG1 FSCN1 FTL G0S2 GAMT GAS1 GATM GCAT GJA1 GLRX GMPR GPR27 GPX7 GRP GSTA4 GZMA HAPLN1 HAVCR1 HBE1 HBG2 HEATR3 HEMGN HIC1 HMGCR HMGCS1 HPX HSD17B7 HSDL1 HSF2BP HSP90AA1 HSP90B1 HSPA2 HSPA5 HSPA8 HSPB1 HSPB8 HSPD1 HSPH1 HYI IARS1 ID1 ID4 IDI1 IFIH1 IFIT5 IFT57 IGFBP2 IGSF1 IL18 IL1R2 IL1RAPL2 IL6ST IL7R INSIG1 IRAG2 IRF1 IRF6 IRF8 JCHAIN JDP2 JPH1 KCNK1 KIF26A KLF2 KLHL2 KRT12 KRT19 KRT20 LDB3 LDHA LDHB LFNG LGALS1 LGALS4 LIFR LIPG LPL LRPAP1 LRRN1 LSM10 LSM6 LSP1 LY6E LY96 LYPD2 LYPLAL1 MAFA MAFF MANSC1 MARCHF3 MAT1A MDK MEOX2 MET METTL18 MFSD2A MMP2 MMP23B MMP7 MMRN2 MRAS MRM2 MRPS27 MRPS28 MSMO1 MTAP MTHFD2 MUSTN1 MX1 MYC MYL1 MYL10 MYOC MYOG MYOZ1 NAAA NBL1 NCF4 NECAB1 NIP7 NLE1 NOX1 NRARP NSDHL NT5C3A NUDT1 OASL ORC2 OTULIN P4HA2 P4HB PADI3 PARP14 PDCD2 PDGFA PDIA4 PENK PERP PKM PKP2 PLA2G5 PLAC8 PLAU PLPP4 PNPLA3 POPDC3 PPIC PPP1R9B PRELID1 PRELID3A PRNP PSAT1 PSPH PWP1 PYCR2 RAPH1 RASL11B RASSF2 RBBP8 RCN1 RDH12 REXO4 RHAG RHD RHOV RMI1 RPL27A RRP9 RSAD2 RTN1 RUNX3 S1PR4 SALL1 SAMD9L SC5D SCD SELE SEMA5A SERPINB5 SERPINE2 SERPINH1 SFN SHISAL1 SIX2 SLC11A1 SLC1A2 SLC1A3 SLC25A37 SLC2A1 SLC31A2 SLC35F2 SLC46A3 SLC6A9 SLC7A1 SLC7A3 SLC7A5 SLCO1B1 SLCO2B1 SLN SMPX SNAI2 SNX8 SOCS2 SPIC SPRED1 SQLE SRD5A2 SREBF1 SREBF2 SSB ST6GALNAC5 STARD4 STING1 STK32C STX11 TACSTD2 TAF4B TAP1 TAP2 TARS1 TCP1 TGFBI TGM4 THRSP TIMM10 TIMP2 TLE5 TLR3 TMEM42 TMOD1 TNC TNFAIP6 TNFRSF14 TNFSF8 TNNC2 TNNI2 TNNT3 TOP1MT TPM2 TRIAP1 TSPO2 TTC27 TTC38 TUBB1 TUBB6 TUSC1 TXN TXNL1 UBQLN1 USP18 USP43 UTP15 VLDLR WDR36 XCL1 XKRX ZFYVE19 ZMYND19 ZNF512B

Column: 12864_2016_2674_MOESM2_ESM.xls-f-Unnamed_1
Genes (176): ABCA8 ACOT9 ADAM33 ADAMTS3 AGTR1 ALDH1A3 ALK APBB1IP APOA1 APOA4 APOC3 ARL6 ARSG ASXL2 AXIN1 BEAN1 BMF BTBD3 BTG1 CAMK1D CAMP CBLN1 CCDC39 CCDC92 CCN2 CCNB3 CCR6 CD163L1 CD226 CD36 CD9 CDC20 CDK15 CEP85 CHST1 CLDN10 CMIP CMTM8 COL4A6 CPT1A CRIM1 CRISPLD2 CSNK2A2 CSRNP1 CTSG DCBLD1 DCLK1 DESI2 DIO1 DMAC2L DNTT DOK5 DPYSL3 DTX4 EEF1A1 EHMT1 ELN ENPP6 F13A1 FBLN1 FHL3 FKBP5 FNDC1 GAD2 GAS2L3 GCLC GPR162 GSTT1 GZMM HIVEP1 HS3ST1 IKZF2 IL13RA1 IL13RA2 IMPA1 INPP5D ITM2C IYD KCNK12 KCNQ1 KIFC1 LAMA2 LDLRAD1 LDLRAD3 LEAP2 LGALS1 LYVE1 LYZ MAGI1 MAML2 MAN1A1 MAP1A MBP METTL5 MMP9 MSTN MYCBP MYH10 NID1 NKX2-1 NPBWR1 NPL NRIP1 NSMCE2 P2RY10 PCGF3 PDIA5 PDK4 PGPEP1 PHF2 PHKA2 PI16 PLD4 PLP1 PLTP PMFBP1 PNPLA2 PPARGC1A PPP2R2B PRDM4 PRSS12 PSCA PSD3 PTN PTP4A3 PYGB RAB39B RAP2B RASAL1 RBL2 RBP2 REXO1 RFLNA RGS6 RRAGC SAT1 SCAI SECISBP2L SERTM1 SESN3 SH2D1B SH3BGRL3 SH3GL3 SHC4 SHISA8 SLA2 SLC16A6 SLC22A2 SLC5A1 SLCO2A1 SMAD3 SMC4 SOX13 SPINK5 ST3GAL5 STYXL1 TBC1D30 TCF3 TEC TG TMEM120A TMEM71 TNFRSF25 TP53I11 TRABD2B TRAT1 TSPAN18 TULP1 TXNDC5 UBE2E2 UBXN11 XCR1 ZBTB16 ZBTB42 ZCCHC24 ZNF704
